Paper: PMC11488597
Source: Rummagene, which extracts columns of genes from supplementary tables. Genes are given as human symbols even where the study used another organism, and not in the table's order.

Column: PCN-77-597-s006.xlsx-平均単語数-Supplementary_Table_2_Word_Count_in_the_HPI_of_each_diagnosis
Genes (7): ATP5PF, F2, F5, F9, F8, F3, F7
